Paper: PMC6597362
Source: Rummagene, which extracts columns of genes from supplementary tables. Genes are given as human symbols even where the study used another organism, and not in the table's order.

Column: main.nxml--ID
Caption: and have English as a first language. Sample characteristics are presented in Table 1, **Table 2**  Characteristics of participants in the typically-sighted control sampleC1C2C3C4C5C6C7C8C9C10C11C12C13C14C15C16C17C18
Genes (11): C6, C12orf57, SUPT20H, C9, C7, C3, BBS9, C2, C4A, C5, PLAC8
